Paper: PMC13739168
Source: Rummagene, which extracts columns of genes from supplementary tables. Genes are given as human symbols even where the study used another organism, and not in the table's order.

Column: pone.0362295.s002.xlsx-Swiss-Supplementary_Table_S2_Targets_identification
Genes (59): AKR1B1, AKR1B10, AKR1C3, AR, BCAT2, CA1, CA2, CACNA2D1, CDC25A, CDC45, CHRNA7, CXCL8, CYP19A1, DUSP3, FABP1, FABP2, FABP3, FABP4, FABP5, FFAR1, G6PD, GABBR1, GPBAR1, GRM5, GSTK1, HAO1, HSD11B1, HSD11B2, HSD17B3, IMPDH2, KDM2A, KDM5C, NPC1L1, NR1H4, PDPK1, PHF8, PLG, POLB, PPARA, PPARD, PTGDR, PTGDR2, PTGER2, PTGFR, PTGS1, PTGS2, PTPN1, RARA, SERPINA6, SHBG, SLC22A12, SLC22A6, SRD5A1, TBXA2R, THRA, THRB, TTR, UGT2B7, VDR

Column: pone.0362295.s002.xlsx-Swiss-Unnamed_1
Genes (95): ABCG2, ACHE, ADH1A, ADH1B, ADH1C, AKR1B1, ALOX5, AR, BRD2, BRD3, BRD4, CA1, CA2, CA4, CCR1, CCR2, CDC7, CES1, CES2, CHRM1, CHRM2, CNR1, CNR2, CTSK, CYP11B1, CYP11B2, CYP17A1, CYP19A1, CYP27A1, CYP2C19, DRD2, DRD3, EPHX1, EPHX2, ESR1, ESR2, GCK, GRK2, GRM1, GRM5, HLCS, HRH1, HSD11B1, HSD17B1, HSP90AA1, HTR2B, HTR2C, ICAM1, ICMT, ITK, JAK1, MAOA, MAOB, MAPK14, MGLL, MMP1, MMP13, MMP2, MMP9, MPI, MTNR1A, MTNR1B, NAAA, NQO2, NR1I3, P2RX7, PAOX, PARP1, PARP2, PGR, PIM1, PIM3, PPARA, PPARD, PPARG, PTAFR, PTGDR2, PTGS1, PTGS2, RARA, RARB, RARG, RXRA, RXRG, SELE, SIRT2, SLC18A3, SLC6A3, SRD5A1, SRD5A2, TGM2, THRA, THRB, TNKS2, TSPO

Column: pone.0362295.s002.xlsx-Swiss-Unnamed_2
Genes (51): ACHE, ADRA1A, ALDH2, BCHE, BRPF1, CA1, CHRM1, CHRM3, CHRM4, CHRM5, CHRNA3, CHRNA7, CNR2, CTSB, CTSK, CYP17A1, CYP19A1, EGFR, ELANE, EPHX1, F2R, FAAH, GRM2, GRM4, GRM5, HRH3, HRH4, HSD11B1, HTT, JAK1, JAK2, JAK3, KAT2B, KCNA5, KCNH2, KCNMA1, LCK, MAOB, MAPK14, MCHR1, METAP1, PBRM1, PGR, PIM1, PLA2G2A, PRKDC, PTGS1, SMARCA4, TAAR1, TNKS, TNKS2

Column: pone.0362295.s002.xlsx-Swiss-Unnamed_3
Genes (53): ACHE, ADH1A, ADH1B, ADH1C, ADORA2A, ADORA3, AR, ASAH1, AVPR2, CA1, CA12, CA2, CA4, CA9, CCR2, CCR5, CDC7, CES1, CES2, CNR1, CNR2, CTSB, CTSK, CTSL, CYP11B2, CYP17A1, CYP19A1, EPHX1, EPHX2, GRM1, HCRTR1, HCRTR2, HLCS, JAK1, JAK2, MTNR1A, MTNR1B, NAAA, NQO2, NR1I3, P2RX7, PAOX, PARP1, PGR, PTGS2, PTPN2, ROCK2, SLC6A3, SLC6A4, SPHK2, SRD5A1, TRPM8, TSPO

Column: pone.0362295.s002.xlsx-Swiss-Unnamed_5
Genes (98): ABCB1, ABCC1, ABCG2, ACHE, ADORA1, ADORA2A, AHR, AKR1A1, AKR1B1, AKR1B10, AKR1C1, AKR1C2, AKR1C3, AKR1C4, AKT1, ALK, ALOX12, ALOX15, ALOX5, APEX1, APP, ARG1, AURKB, AVPR2, AXL, BACE1, CA1, CA12, CA13, CA14, CA2, CA3, CA4, CA5A, CA6, CA7, CA9, CAMK2B, CD38, CDK1, CDK2, CDK6, CSNK2A1, CXCR1, CYP19A1, CYP1B1, DAPK1, DRD4, EGFR, ESR2, ESRRA, F2, FLT3, GLO1, GPR35, GSK3B, HSD17B1, HSD17B2, IGF1R, INSR, KDM4E, KDR, MAOA, MAPT, MET, MMP12, MMP13, MMP2, MMP3, MMP9, MPG, MPO, MYLK, NEK2, NEK6, NOX4, NUAK1, PARP1, PIK3CG, PIK3R1, PIM1, PKN1, PLA2G1B, PLK1, PTK2, PTPRS, PYGL, SLC22A12, SRC, SYK, TERT, TNKS, TNKS2, TOP1, TOP2A, TTR, TYR, XDH

Column: pone.0362295.s002.xlsx-Swiss-Unnamed_6
Genes (98): ABCB1, ABCC1, ABCG2, ACHE, ADORA1, ADORA2A, ADORA3, AHR, AKR1B1, AKR1B10, AKR1C2, AKT1, ALK, ALOX12, ALOX15, ALOX5, AMY1A, APP, AR, ARG1, AURKB, AVPR2, AXL, BACE1, BCHE, CA1, CA12, CA14, CA2, CA3, CA4, CA5A, CA6, CA7, CA9, CAMK2B, CBR1, CD38, CDK1, CDK2, CDK6, CFTR, CSNK2A1, CXCR1, CYP19A1, CYP1B1, DAPK1, DRD4, EGFR, ESR1, ESR2, ESRRA, F2, FLT3, GLO1, GPR35, GRK6, GSK3B, HSD17B1, HSD17B2, IGF1R, KDM4E, KDR, LCK, MAOA, MET, MMP12, MMP13, MMP2, MMP3, MMP9, MPO, NEK2, NEK6, NOX4, NUAK1, PARP1, PFKFB3, PIK3R1, PIM1, PKN1, PLA2G1B, PLK1, PTGS2, PTK2, PTPRS, PYGL, SRC, ST6GAL1, SYK, TBXAS1, TERT, TNKS, TNKS2, TOP1, TTR, TYR, XDH

Column: pone.0362295.s002.xlsx-Swiss-Unnamed_7
Genes (39): ALOX5, CHRM1, CHRM2, CHRM3, CHRM4, CHRM5, CHRNA3, CHRNA7, CNR1, CNR2, CTSK, CYP11B1, CYP11B2, CYP17A1, CYP2C19, DRD2, F2R, GRM4, GRM5, HTR1A, KAT2B, KCNA5, LIPE, MAOB, METAP1, MTNR1A, MTNR1B, P2RX7, PBRM1, PHOSPHO1, PSMB5, PTGS1, PTGS2, SELE, SMARCA4, TLR8, TNKS, TNKS2, TRPA1

Column: pone.0362295.s002.xlsx-Swiss-Unnamed_8
Genes (95): ABCB1, AHR, AKR1B1, ALDH2, ALOX5, ALPG, ALPL, APP, BCL2, BCL2L1, BRAF, CA1, CA12, CA13, CA14, CA2, CA3, CA4, CA5A, CA5B, CA6, CA7, CA9, CDK5, CFTR, CNR1, COMT, CYP11B1, CYP11B2, CYP17A1, CYP19A1, CYP1A1, CYP1A2, CYP1B1, CYP2C19, CYP2C9, CYP3A4, DAO, DBH, DCTPP1, DHFR, DUSP3, EGFR, EGLN1, EPHX2, ESR1, ESR2, FGFR1, FLT3, GRM5, GSK3A, HSD11B1, HTR3A, HTT, IGF1R, KDM4E, KDR, KIF11, LCK, LRRK2, MAOA, MAOB, MAPT, MGLL, MIF, MMP1, MMP2, MMP9, NFE2L2, NQO2, NR1H3, PDPK1, PIK3CA, PIK3CB, PIM1, PLA2G2A, PLAA, PLEC, PRKD1, PTGS1, PTGS2, RAF1, RELA, RET, RPS6KA3, SHBG, SLC6A2, SRD5A1, SRD5A2, SYK, TRPV1, TTR, TUBB1, TUBB3, TYR

Column: pone.0362295.s002.xlsx-Swiss-Unnamed_9
Genes (88): ACE, ACHE, ADORA1, AKR1B1, ALOX5, BRD2, BRD3, BRD4, BRDT, CA1, CA12, CA13, CA9, CACNA1B, CAPN1, CASP3, CASP7, CHRM1, CMA1, CNR1, CNR2, CRHR1, CTSB, CTSK, CTSL, CTSS, CXCR3, DRD2, F10, FAP, FPR1, GABRA1, GABRA2, GABRA3, GABRA4, GABRA5, GPR139, GRM1, GRM2, GRM4, GRM5, GUSB, HCRTR1, HCRTR2, HSD11B1, HTR2B, HTR2C, IDO1, KAT2B, KCNH2, KIF11, MAOA, MAOB, MAPK10, MAPK8, MTNR1A, MTNR1B, NAAA, NAT1, NR1H2, NR1H3, OPRK1, P2RX7, PABPC1, PARP2, PDE10A, PDE4A, PDE4B, PDE4C, PDE4D, PDE7A, PIM1, PIM2, PREP, PTPN1, PYGL, RPS6KA2, S1PR3, SCN9A, SLC6A4, SLC6A9, STAT3, SYK, TDO2, TNKS, TNKS2, TSPO, USP9X

Column: pone.0362295.s002.xlsx-Swiss-Unnamed_10
Genes (6): CASP3, DAO, FOLH1, P4HTM, PIN1, PTPN1

Column: pone.0362295.s002.xlsx-Swiss-Unnamed_11
Genes (81): AKR1A1, AKR1B1, AKR1B10, AKR1C3, AR, BCL2, CA1, CA12, CA2, CACNA2D1, CDC25A, CDC45, CHRNA7, CMA1, CTSG, CYP19A1, CYP1A2, EDNRA, FABP1, FABP2, FABP3, FABP4, FABP5, FFAR1, FFAR4, G6PD, GABBR1, GPBAR1, GRM5, GSTK1, HAO1, HMGCR, HSD11B1, HSD11B2, HSD17B3, IMPDH2, KDM2A, KDM5C, LTA4H, MAPK1, MAPK14, MCL1, MDM2, MMP12, MMP13, MMP14, MMP2, MMP9, NPC1L1, NR1H4, PHF8, PLG, POLB, PPARA, PPARD, PTGDR, PTGDR2, PTGER2, PTGER3, PTGER4, PTGES, PTGFR, PTPN1, PTPRC, RARA, RARB, RARG, RXRA, SERPINA6, SHBG, SLC16A1, SLC22A12, SLC22A6, SLC6A4, TBXA2R, THRA, THRB, TRPA1, TTR, UGT2B7, VDR

Column: pone.0362295.s002.xlsx-Swiss-Unnamed_12
Genes (52): AKR1B1, AKT1, AURKA, AURKB, BACE1, BRAF, CA1, CA12, CA13, CA14, CA2, CA4, CA5A, CA5B, CA6, CA7, CA9, CDC25A, CDC25B, CSNK2A1, DAO, EGFR, EPHB4, ERBB2, ESR1, ESR2, FEN1, FGR, FLT4, GPR35, GSK3B, GSR, HSD17B3, HSPA1A, HSPA8, IGF1R, INSR, KDR, LYN, MAOA, MAP3K8, MET, NUAK1, PDGFRB, PLK1, PLK4, PTGS2, PTK2, SQLE, SRC, TEK, XDH

Column: pone.0362295.s002.xlsx-Swiss-Unnamed_13
Genes (40): AKR1A1, AKR1B1, AKR1C1, AKR1C2, AKR1C3, BCAT2, CA1, CA12, CA2, CA9, CISD1, CXCL8, DUSP3, FABP1, FABP4, FABP5, FFAR1, FFAR4, GSR, HCAR2, ICAM1, IMPDH2, MMP12, MMP2, NOTUM, NR1H3, PDE4A, PPARA, PPARG, PTGDR2, PTGER1, PTGER2, PTGS1, PTPN1, SELE, SLC22A12, THRA, THRB, TNKS, TTR

Column: pone.0362295.s002.xlsx-CTD-Capric_Acid
Genes (8): ADH5, CLDN1, CYP2E1, POR, PPARG, PPARGC1A, UGT1A3, UGT2B7

Column: pone.0362295.s002.xlsx-CTD-2-Undecanone
Genes (11): AR, ESR2, HMOX1, IL18, IL1B, IL6, NFE2L2, NFKBIA, NR3C1, RELA, TNF

Column: pone.0362295.s002.xlsx-CTD-Squalene
Genes (29): AKT1, BAX, BCL2, CASP3, CAT, CCL2, CCL3, CCL4, CCL5, CCR7, CD14, CD1A, CD80, CD83, CD86, CSF2, CXCL8, EPAS1, GPT, GSR, HIF1A, IL1RN, IL4, MMP2, PON1, RELA, TFRC, TNF, VEGFA

Column: pone.0362295.s002.xlsx-CTD-Luteolin
Genes (243): ABCB1, ABCC1, ABCC2, ABCC4, ABCG2, ACE, ACHE, ACTA2, AGER, AHR, AKT1, ALOX5, ASNS, ATF6, ATG5, ATP7B, BAX, BCL2, BCL2L1, BECN1, BID, BIRC2, CASP1, CASP3, CASP7, CASP8, CASP9, CAT, CCL17, CCL2, CCL3, CCL5, CCN5, CCNA2, CCNB1, CCND1, CD40, CD40LG, CD74, CDH1, CDH2, CDH5, CDK1, CDK2, CDKN1A, CDKN1B, CDKN2C, CES1, CHUK, CLDN1, CSF2, CTNNB1, CXCL10, CXCL12, CXCL8, CXCL9, CYP17A1, CYP1A1, CYP1A2, CYP1B1, CYP2C19, CYP2C9, CYP2E1, CYP3A4, CYP3A5, DDIT3, DENND1A, DERL3, DHRS11, DNAJB9, DRAM1, EGF, EGFR, EGR1, EIF2S1, ERN1, ESR1, ESR2, F11R, FAS, FASN, FBP1, FGF2, FOS, FOSB, FOXO3, GADD45B, GCLC, GCLM, GDF15, GFAP, GPR35, GPT, GPX1, GPX4, GSDMD, GSK3B, GSR, GSTA1, GSTT2, H2AX, HBEGF, HIF1A, HMGB1, HMOX1, HMOX2, HSD17B7, HSPA5, ICAM1, IFNB1, IFNG, IL10, IL12B, IL13, IL17A, IL1B, IL27, IL3, IL31, IL31RA, IL33, IL4, IL5, IL6, INSR, IRF3, JAK1, JUN, JUNB, JUND, KDR, KEAP1, LEF1, LRRK2, LSS, LTA, MAOA, MAP1LC3B, MAP3K7, MAPK1, MAPK10, MAPK3, MAPK8, MAPK9, MCL1, MDM2, MMP1, MMP13, MMP7, MMP9, MPO, MYD88, MYLK, NFAT5, NFE2, NFE2L2, NFKB1, NFKBIA, NFKBIB, NLRP3, NOS2, NOS3, NQO1, NR1D1, NSDHL, OCLN, P2RX4, PARP1, PDGFB, PKM, PLK1, POU5F1, PPARG, PRKAA1, PRKCA, PRKN, PSCA, PTEN, PTGS2, PTK2, PYCARD, RAD54L, RELA, RIPK1, SELE, SELP, SESN2, SFN, SLC16A1, SLC22A2, SLC22A6, SLC22A8, SLC2A1, SLC2A3, SLC2A4, SLC5A1, SLCO1B1, SLCO1B3, SNAI1, SNAI2, SOD1, SOD2, SOX2, SOX4, SREBF1, STAR, STAT3, TBK1, TCF7, TGFB1, TGFBI, TICAM1, TJP1, TLR4, TM7SF2, TNF, TNFAIP3, TNFRSF10B, TNFRSF1A, TNFSF10, TOP1, TOX3, TP53, TP53I3, TP63, TP73, TSLP, TXN, TXNRD1, TYR, UGT1A1, UGT1A3, UGT1A9, VAV3, VCAM1, VEGFA, VIM, VWF, WNT3, XBP1, XDH, XIAP, XRCC6

Column: pone.0362295.s002.xlsx-All_4_GEO-CCL5
Genes (1505): A2M, AASDHPPT, ABCA3, ABCA6, ABCA8, ABCA9, ABCB1, ABCD3, ABI3, ABTB2, ACADM, ACAT2, ACKR3, ACP4, ACSL3, ACTA2, ACTG2, ACTN1, ACVR2A, ADAMTS10, ADAMTS8, ADGRA2, ADGRB2, ADH1B, ADM5, ADORA2A, AEBP1, AFG2B, AGGF1, AIMP1, AK6, AKAP5, AKR1B10, ALAS1, ALDH1B1, ALG11, ALKBH1, ALPK2, ALPK3, AMH, AMOT, AMZ1, ANGPTL2, ANKH, ANKRD13C, ANKRD65, ANO2, ANXA8, ANXA8L1, ANXA9, AOX1, AP5M1, APOL2, APOL3, APOL4, AQP1, AQP5, ARB2A, ARCN1, ARFIP1, ARHGDIB, ARHGEF16, ARHGEF17, ARHGEF25, ARHGEF28, ARID3C, ARL1, ARL14EP, ARL4A, ARL4C, ARL6IP1, ARL8B, ARNT2, ARRDC4, ARSI, ARV1, ASF1A, ASNSD1, ASPM, ASPRV1, ASTL, ATAD2, ATF1, ATF2, ATF3, ATOH8, ATP13A2, ATP23, ATP6V1E1, ATP6V1H, AZIN2, B3GALT2, B4GALNT1, B4GALNT3, B4GALNT4, B4GALT4, BAG2, BAHCC1, BANK1, BBIP1, BBS10, BCAM, BCAS2, BCDIN3D, BCL11B, BCL3, BCL6, BET1, BICDL1, BIRC2, BIRC3, BLM, BLNK, BLOC1S5, BOK, BRME1, BTBD19, BTLA, BTN2A2, BUD13, C10orf88, C11orf87, C15orf62, C17orf75, C1QB, C1QL1, C1QTNF2, C1QTNF5, C1RL, C1S, C1orf198, C1orf74, C21orf91, C2orf42, C3AR1, C4BPA, C7, C7orf25, C8orf58, CA11, CA2, CAAP1, CABLES1, CACNA1C, CACNA1H, CACNA2D2, CACNB4, CACNG3, CACNG4, CACNG7, CACYBP, CADPS, CAMK1D, CAND2, CAPG, CAPZA1, CARNMT1, CASP3, CASS4, CAVIN2, CBS, CCDC144A, CCDC146, CCDC194, CCDC28A, CCDC39, CCDC43, CCDC66, CCDC73, CCDC77, CCDC80, CCDC81, CCDC90B, CCL11, CCL13, CCL19, CCL2, CCL28, CCL4L2, CCL5, CCNB1, CCR2, CCR4, CCR5, CCT2, CCT4, CCT6A, CD163, CD177, CD180, CD2, CD200, CD200R1, CD24, CD248, CD3D, CD3G, CD40LG, CD44, CD48, CD53, CD59, CD69, CD7, CD70, CD83, CDC37L1, CDC42EP1, CDC42EP5, CDH1, CDH10, CDH13, CDH6, CDKN2B, CDX1, CEBPD, CEBPG, CEBPZ, CELSR1, CEMIP, CENPL, CENPQ, CEP20, CEP76, CEPT1, CETN3, CFAP251, CFAP44, CFB, CGAS, CGNL1, CHD5, CHMP2B, CHN2, CHORDC1, CHRM5, CHRNA10, CHST6, CIMIP2A, CLASP2, CLEC18C, CLEC3B, CLIC2, CLIC3, CLINT1, CLK1, CLMN, CLPX, CLU, CMAS, CMC1, CMKLR1, CMPK2, CNN1, CNN2, CNTN3, CNTNAP3B, COG6, COL10A1, COL11A1, COL11A2, COL14A1, COL16A1, COL1A1, COL1A2, COL4A1, COL4A2, COL4A4, COL5A1, COL6A3, COL8A1, COL8A2, COL9A2, COMMD2, COMP, COPB1, COPB2, COPS4, COPS5, CORO1A, CPA3, CPA4, CPE, CPSF3, CRB2, CREG2, CRIP2, CRISPLD1, CRISPLD2, CRTAM, CSE1L, CST6, CSTF1, CSTF2, CSTF3, CTNNAL1, CTR9, CTSK, CWC15, CWC22, CWF19L2, CX3CR1, CXADR, CXCL10, CXCL6, CYB5R2, CYBA, CYGB, CYP24A1, CYP27A1, CYP27C1, CYP2D6, CYP39A1, CYP4X1, CYS1, DAAM2, DAB2IP, DACT1, DACT3, DAGLA, DARS1, DAXX, DCAF13, DCHS1, DCPH1, DDX1, DDX3Y, DDX5, DDX52, DECR2, DEF6, DEPTOR, DGLUCY, DHFR2, DHRS3, DHX15, DHX29, DHX32, DHX57, DIO2, DISP2, DKC1, DKK2, DLD, DLGAP5, DLX1, DLX2, DLX3, DNAJA2, DNAJB4, DNAJC1, DNAJC2, DNAJC21, DNAJC22, DNAJC7, DNAJC8, DNMT3L, DOK6, DPYD, DPYSL2, DRC2, DRD4, DRP2, DTWD1, DUSP2, DYNLT3, DYNLT4, ECHDC1, EDA, EDARADD, EDIL3, EDN1, EDNRB, EFHD1, EFS, EGF, EGLN3, EHF, EIF2S1, EIF2S2, EIF3J, EIF3M, EIF4A2, EIF4E, ELF3, ELOVL2, ELOVL3, ELOVL6, ELP3, EMC2, EMILIN1, ENC1, ENOX1, EOMES, EPB41L3, EPHB2, EPHB3, EPHB6, EPS8, ERCC4, ERG, ERGIC2, ERV3-1-ZNF117, ESF1, ETFDH, ETNK1, ETV6, EVA1A, EVI2A, EVI2B, EXOSC10, EXOSC8, EXOSC9, EXTL1, EYA4, F10, FAABTP, FAM114A2, FAM161B, FAM167B, FAM3C, FAM43B, FAM78A, FASLG, FASTKD2, FASTKD3, FBLIM1, FBLN1, FBLN5, FBN1, FBN2, FBXL22, FBXO38, FBXO8, FCER1A, FCF1, FERRY3, FEZ2, FGD6, FGFBP1, FGFR2, FGFR3, FHL1, FHL3, FLNA, FLT1, FN1, FNDC1, FNTA, FOLR1, FOXP1, FPGT, FRAS1, FRMD7, FSAF1, FSD1, FSIP1, FSTL3, FTO, FUS, FYB1, FZD7, GALNT14, GAPT, GARIN4, GARS1, GART, GAS6, GAS7, GATA3, GBP1, GBP2, GBP3, GBP4, GCA, GCC2, GCLM, GCNA, GCNT1, GCNT4, GCSAM, GDF15, GDF5, GDF6, GDPD5, GEMIN2, GEMIN5, GEMIN6, GET1, GET1-SH3BGR, GFM2, GGPS1, GGT5, GIMAP2, GIMAP4, GIMAP7, GIMAP8, GIN1, GJB2, GLI1, GLI2, GLIPR1, GLIS2, GNAO1, GNB1L, GNG3, GNG8, GNGT2, GNL2, GNL3, GNPDA2, GOLGA5, GORAB, GP1BB, GPAM, GPATCH11, GPATCH4, GPC3, GPC4, GPN3, GPR171, GPR18, GPR183, GPR34, GPR65, GPX1, GRID1, GRIK2, GSN, GSTM5, GTF2E1, GTF2E2, GTF3C3, GTPBP10, GTPBP4, GUCY1B1, GZMA, GZMK, H1-2, H1-8, H2BC11, H2BC12, H2BC12L, H2BC4, H2BC5, H2BC8, H3-3A, H3C13, H3C4, H3C6, H3C8, H4C1, H4C5, H4C9, HABP4, HACD3, HACL1, HAGHL, HAP1, HAPLN1, HAPLN3, HAT1, HAUS1, HCFC2, HCLS1, HDAC2, HELQ, HES1, HES2, HGF, HHIPL1, HIC1, HLA-DMB, HLA-DPA1, HLA-DQB1, HLA-DRA, HMMR, HMOX1, HNMT, HOMER3, HOXA7, HOXB13, HOXD1, HPS5, HRCT1, HS3ST1, HS6ST1, HS6ST3, HSD17B6, HSD3B1, HSPA2, HSPA8, HSPB7, HSPB8, HSPG2, HSPH1, HTATSF1, HTR1B, HTR1F, HUNK, HYDIN, IARS1, ID1, ID2, IDI2, IDO1, IFI44, IFI44L, IFIH1, IFIT2, IFIT3, IFIT5, IFITM2, IFNG, IGFBP2, IGFBP3, IGFBPL1, IGFL2, IGFL3, IGIP, IL10RA, IL17B, IL18, IL18R1, IL2RA, IL3RA, IL5RA, IL7R, INAFM1, INHA, INIP, INTS13, INTS14, INTS2, IQCB1, IRAG1, IRF2BPL, IRF8, ISLR2, ISYNA1, ITGA11, ITGB2, ITGB8, ITGBL1, ITIH3, IWS1, JAK3, JAM3, JCAD, JCHAIN, JPH2, JRKL, KBTBD3, KBTBD6, KCNA3, KCNAB1, KCNAB3, KCND3, KCNE4, KCNH1, KCNJ8, KCNK2, KCNMB4, KCNT2, KCTD15, KCTD16, KDM5D, KEL, KIAA1755, KIF18B, KIF20A, KIF20B, KIF26B, KIFAP3, KLF12, KLF7, KLK10, KNDC1, KPNA2, KRABD3, KRABD4, KRCC1, KRT17, KRT18, KRT4, KRT6A, KRTAP1-1, KRTAP1-5, LACC1, LACTB2, LAG3, LAMA1, LAPTM5, LARGE1, LARP7, LASP1NB, LAX1, LBHD2, LCK, LCMT2, LDLRAD2, LEF1, LEO1, LFNG, LGSN, LHX9, LIMCH1, LIMS2, LIN52, LIN7C, LINGO1, LIPT1, LMO7, LMOD1, LNP1, LOC102724334, LOC102724560, LOC112268067, LOXL1, LOXL4, LRATD1, LRGUK, LRIF1, LRP2, LRP5, LRRC40, LRRC43, LRRC61, LRRC7, LRRC70, LRRC71, LRRTM1, LTB, LTBP2, LTBP3, LTF, LTV1, LUC7L2, LUM, LY86, LYPD6, LYRM2, LZTS1, MACO1, MACROD2, MACROH2A2, MAF, MAFB, MAML3, MAN1C1, MANEA, MAP3K4, MAP3K7CL, MAPK11, MAPK12, MAPK13, MAPK15, MAPKAP1, MARCHF1, MARCKS, MARVELD2, MASP2, MATR3, MBIP, MCCD1, MCM6, MCTP2, MDFI, MDGA1, MDK, MECOM, MED17, MED6, MED7, MEGF6, MEOX1, MEST, METAP2, METTL14, METTL18, METTL21C, METTL5, MEX3A, MEX3B, MFAP1, MFGE8, MFRP, MGARP, MIMS1, MINPP1, MIOS, MIS12, MKKS, MMP11, MMP23B, MMP7, MMP9, MMUT, MN1, MNAT1, MOXD1, MPHOSPH10, MPIG6B, MRC1, MROH6, MRPL13, MRPL3, MRPL30, MRPL32, MRPL35, MRPL47, MRPL50, MRPS10, MRPS22, MRPS31, MRPS35, MRPS9, MS4A3, MSANTD4, MSMO1, MSR1, MST1, MTERF3, MTO1, MTRFR, MTUS2, MUC1, MUC16, MUC6, MX1, MX2, MYF5, MYH1, MYH2, MYH9, MYL9, MYLK, MYLK2, MYO5C, N4BP2L1, NAA15, NAIP, NAP1L4, NARS1, NARS2, NBN, NCBP2, NCEH1, NCKAP5, NDFIP2, NDUFAF4, NECTIN4, NEDD1, NET1, NETO1, NFYB, NHLH2, NHSL2, NIFK, NKAP, NLGN3, NLRC5, NLRP11, NMD3, NME9, NMNAT2, NMU, NNMT, NOC3L, NOL11, NOP58, NOTCH3, NOX4, NOXO1, NPAS4, NPB, NPR3, NPY1R, NPY4R, NPY4R2, NR2F1, NR4A3, NREP, NRK, NRP2, NRXN3, NT5E, NTF3, NUAK1, NUB1, NUCKS1, NUDT9, NUP107, NUP35, NUP42, NUP54, NUP58, NUP88, NVL, NXN, NXPH3, NYNRIN, OAS1, OAS3, OBI1, OLFM4, OLFML1, OLFML2A, OMD, ORC2, ORC5, OSBPL5, OXTR, P2RY12, P2RY14, P2RY6, P3H3, PABPC4L, PAK1IP1, PALM3, PANX2, PAPOLG, PAQR8, PARD3B, PBX3, PCDH10, PCDH7, PCDHB10, PCDHB14, PCDHB15, PCDHB5, PCDHB7, PCDHB8, PCDHGA2, PCDHGA7, PCDHGB4, PCDHGC3, PCF11, PCK2, PCSK5, PCSK6, PCSK7, PDCD4, PDE5A, PDGFC, PDLIM2, PDLIM3, PDLIM7, PDZD2, PEAR1, PFDN4, PFN1, PGAM2, PGGHG, PHAX, PHGDH, PHOSPHO1, PHTF2, PI3, PIEZO2, PIK3R4, PIK3R5, PIK3R6, PIM1, PKDCC, PKP2, PLA2G4A, PLAAT4, PLEKHA7, PLEKHG2, PLEKHG3, PLEKHG6, PLEKHH2, PLIN2, PLK1, PLK2, PLN, PLPP6, PLRG1, PLXDC2, PMAIP1, PMEPA1, PML, PMS2, PODNL1, POLB, POLH, POLR1F, POP1, POSTN, POTEE, POU2F2, POU5F1, PPIF, PPIL1, PPIL4, PPM1K, PPP1R10, PPP1R14A, PPP2R2A, PPP2R2B, PPP2R2C, PPP2R3C, PPP4R3B, PRAG1, PREPL, PRG4, PRKAR2B, PRKCB, PRKCI, PRKN, PRMT3, PRMT9, PROCA1, PRPF39, PRPF4, PRPF40A, PRPS2, PRR15, PRR5, PRR5-ARHGAP8, PRRG2, PRRT1, PRRX2, PRSS27, PSAT1, PSCA, PSD, PSG5, PSG9, PSMA4, PSMB9, PSMC2, PSMC6, PSMD12, PSMD14, PSTPIP1, PTER, PTGES3L, PTK7, PTN, PTPN13, PTPRO, PUM3, PUS3, PYROXD1, PZP, QRICH2, QRSL1, RAB27B, RABL3, RAC2, RAC3, RALA, RAMP1, RANBP17, RARA, RARRES1, RARRES2, RARS1, RASGEF1B, RASGRP1, RASL11A, RASL12, RBIS, RBM18, RBM34, RBPMS2, RCAN2, RCN2, RCOR2, RDH10, RDH11, RDH5, RDX, REEP1, RFC1, RFC4, RFK, RFLNA, RGS1, RGS18, RHBDL1, RHOD, RHOJ, RHOU, RIMS1, RIOK1, RIOK2, RIPOR3, RLIG1, RMP24, RMP64, RNASE6, RNF128, RNF144A, RNF144B, RNF150, RNF2, RNF8, ROR2, RPF1, RPF2, RPL7L1, RPP38, RPS5, RRM1, RRM2, RRN3, RRP15, RSAD2, RSL1D1, RSPRY1, RSRC2, RTCA, RTL3, RTN1, RTN4RL1, RTP4, RUNX3, RWDD2B, RXYLT1, S100A16, S1PR3, SAA1, SAA2, SAA2-SAA4, SAAL1, SACK1E, SALL2, SAMD11, SAP25, SAR1B, SARNP, SASH1, SAV1, SBNO2, SC5D, SCAPER, SCARF1, SCIN, SCN3A, SCOC, SDAD1, SDC3, SEC62, SEH1L, SEMA3D, SEMA3F, SEMA6B, SERPINA3, SERPINE2, SERPINF1, SERTAD4, SESN1, SFPQ, SFR1, SFRP1, SFRP5, SFXN1, SGCA, SGCD, SGK1, SH2D1A, SH3BGRL, SH3BP1, SHANK1, SHC3, SHROOM2, SHROOM3, SHROOM4, SKA2, SKIC3, SKOR1, SLAMF7, SLC16A1, SLC16A2, SLC1A3, SLC24A3, SLC30A5, SLC39A8, SLC3A1, SLC46A2, SLC4A3, SLC6A12, SLC7A7, SLC7A8, SMAD6, SMARCA5, SMC3, SMG9, SMIM10L1, SMIM15, SMIM30, SMIM43, SMN1, SMN2, SNAPC3, SNED1, SNRNP40, SNRPB2, SNX4, SNX5, SORCS2, SORT1, SOX4, SOX9, SPACDR, SPAG5, SPART, SPDL1, SPINT2, SPMIP1, SPOCD1, SPOCK2, SPON2, SPRED1, SPRED3, SPRN, SPTBN5, SQLE, SRP54, SRP68, SRRM3, SRSF7, SSB, SSTR1, ST3GAL6, ST6GAL1, ST6GAL2, ST6GALNAC5, ST8SIA4, STAP1, STARD13, STAT4, STIP1, STMN3, STXBP6, SUCLA2, SUGT1, SULF1, SUPV3L1, SUSD3, SVEP1, SWAP70, SYNPO2L, SYT1, SYT12, SYT15B, TACSTD2, TADA2A, TAF1A, TAF1D, TAGAP, TAGLN, TANK, TARS1, TBC1D15, TBC1D23, TBX1, TCIM, TCP1, TDO2, TDRD3, TENM2, TERF2, TGDS, TGFB3, TGFBI, TGM2, TGM3, THAP1, THBS1, THBS2, THNSL1, THOC1, THPO, THUMPD3, TIMM17A, TIMM21, TINAGL1, TKT, TLE1, TLE2, TLE4, TLL1, TLR1, TLR7, TM4SF20, TM6SF2, TMEM102, TMEM119, TMEM126B, TMEM156, TMEM178B, TMEM184C, TMEM204, TMEM209, TMEM221, TMEM253, TMEM255A, TMEM26, TMEM38B, TMEM39A, TMEM41B, TMEM68, TMT1A, TNC, TNFAIP8, TNFRSF25, TNFRSF6B, TNFRSF8, TNFSF10, TNFSF14, TNFSF15, TNFSF4, TNS3, TOP1, TP53I11, TPD52L1, TPMT, TPRG1, TPRKB, TRAF3IP3, TRAPPC13, TRAPPC2, TRAT1, TRERF1, TREX2, TRIB2, TRIL, TRIM13, TRIM22, TRMT1L, TRMT5, TRMT6, TRNT1, TRPC6, TRPM2, TRPM3, TRPV4, TRUB1, TSG101, TSHZ2, TSLIG3B, TSNAX, TSPAN1, TSPAN15, TSPAN18, TSPOAP1, TTC33, TTYH3, TUBA1A, TUBA1B, TUBA1C, TUBB, TUBB4B, TUBD1, TVP23B, TXNDC2, TXNDC9, TXNIP, TXNL1, TYROBP, UBASH3B, UBE2Q2, UBE2QL1, UBE2V2, UBQLN1, UBTD1, UBTD2, UCP2, UFL1, UFSP2, UGT1A1, UGT1A10, UGT1A3, UGT1A4, UGT1A5, UGT1A6, UGT1A7, UGT1A8, UGT1A9, UMPS, UNC5C, USP14, USP16, USP9Y, USPL1, UTP11, UTP14A, UTP14C, UTP15, UTP18, UTP6, UTY, VASH1, VASH2, VAT1L, VAV3, VBP1, VCAM1, VCAN, VIT, VPS4B, VPS50, VRK1, VSIG4, VSIR, VSNL1, VTA1, VTN, WARS2, WDCP, WDHD1, WDR5B, WDR75, WDR76, WDR86, WDR89, WDR97, WFDC2, WNT10A, WNT4, WNT6, WNT7B, WTAP, WWC3, XYLT1, YAF2, YEATS4, YIPF5, YPEL4, YWHAE, YWHAG, ZBTB16, ZBTB6, ZC3H15, ZC3HC1, ZCCHC10, ZCCHC9, ZCRB1, ZDHHC13, ZFAND1, ZFP30, ZFP82, ZFY, ZGLP1, ZIC1, ZKSCAN4, ZMYND10, ZNF100, ZNF117, ZNF140, ZNF146, ZNF17, ZNF175, ZNF197, ZNF222, ZNF226, ZNF227, ZNF23, ZNF25, ZNF260, ZNF3, ZNF320, ZNF322, ZNF347, ZNF362, ZNF383, ZNF419, ZNF426, ZNF430, ZNF45, ZNF468, ZNF488, ZNF510, ZNF521, ZNF543, ZNF561, ZNF570, ZNF608, ZNF614, ZNF616, ZNF658, ZNF660, ZNF709, ZNF721, ZNF737, ZNF766, ZNF780A, ZNF816, ZNF829, ZNF830, ZNF85, ZNF862, ZNF92, ZNF93, ZNG1A, ZNHIT6, ZSCAN16, ZSCAN32, ZSWIM4, ZUP1, ZW10
